Paper: PMC13778877
Gene lists read by software from the paper's tables and supplementary files (Rummagene). Names were converted to human gene symbols, whatever the organism studied; row order is not kept.

Column: v1.xml-Table_1-Chronic_Venous_Insufficiency_CEAP_Classification
Genes (5): C5 C4A C2 C3 C6
